Paper: PMC12689384
Source: Rummagene, which extracts columns of genes from supplementary tables. Genes are given as human symbols even where the study used another organism, and not in the table's order.

Column: fmolb-12-1724715.nxml-TABLE_1-Gradient
Genes (6): BAG6 C6orf47 CLIC1 GPANK1 MSH5 PRB3
